Gene lists read by software from the paper's tables and supplementary files (Rummagene). Names were converted to human gene symbols, whatever the organism studied; row order is not kept.

Genes (21): CARM1 DNMT1 DOT1L EZH1 EZH2 KMT2A KMT2C KMT5A NSD1 NSD2 NSD3 PRDM9 PRMT1 PRMT3 PRMT6 PRMT8 SETD2 SETD7 SMYD2 SUV39H1 SUV39H2
Column: CAS-108-2069-s005.xlsx-Table_S1-Unnamed_1
Caption: In the methyltransferase panel assay, we tested histone lysine, histone arginine, and DNA methyltransferases. OR‐**S1**  Table S1. Assay conditions and IC50 values of OR‐S1 and (R)‐OR‐S2 for each methyltransferase  Click here for additional data file

Genes (177): AKT1 AKT2 AKT3 ALK AURKB AURKC AXL BLK BMX BRSK1 BRSK2 BTK CHEK1 CHEK2 CIT CLK1 CLK2 CLK3 CSF1R CSK DAPK1 DCLK2 DDR1 DDR2 DYRK1A DYRK1B DYRK2 DYRK3 EEF2K EGFR EIF2AK2 EIF2AK3 EPHA1 EPHA2 EPHA3 EPHA4 EPHA5 EPHA6 EPHA7 EPHA8 EPHB1 EPHB2 EPHB3 EPHB4 ERBB2 ERBB4 FER FES FGFR1 FGFR2 FGFR3 FGFR4 FGR FLT1 FLT3 FLT4 FRK FYN HCK HIPK1 HIPK2 HIPK3 HIPK4 IGF1R INSR INSRR IRAK1 IRAK4 ITK JAK1 JAK2 JAK3 KDR KIT LATS2 LCK LTK MAP4K2 MAP4K4 MAPK10 MAPK8 MAPK9 MAPKAPK2 MAPKAPK3 MAPKAPK5 MARK1 MARK2 MARK3 MARK4 MELK MERTK MET MINK1 MKNK1 MKNK2 MST1 MST1R MUSK MYLK2 NEK1 NEK2 NEK4 NEK6 NEK7 NEK9 NTRK1 NTRK2 NTRK3 PAK1 PAK2 PAK4 PAK5 PAK6 PASK PBK PDK1 PDK2 PHKG1 PHKG2 PIM1 PIM2 PIM3 PKD1 PKD2 PKN1 PLK1 PLK2 PLK3 PRKX PTK2 PTK2B PTK6 RET ROCK1 ROCK2 ROS1 RPS6KA1 RPS6KA2 RPS6KA3 RPS6KA4 RPS6KA5 RPS6KA6 SGK1 SGK2 SGK3 SIK2 SLK SPHK1 SPHK2 SRC SRM SRPK1 SRPK2 SRPK3 STK10 STK24 STK26 STK3 STK38L SYK TAOK2 TBK1 TEC TEK TNIK TNK1 TNK2 TSSK1B TSSK2 TSSK3 TXK TYK2 TYRO3 WNK1 WNK2 WNK3 ZAP70
Column: CAS-108-2069-s006.xlsx-Table_S2-Table_S2_Selectivity_of_R_-OR-S1_and_R_-OR-S2_against_253_kinases
Caption: methyltransferase panel assay, we tested histone lysine, histone arginine, and DNA methyltransferases. OR‐S1 and (R)‐OR‐**S2**  Table S2. Selectivity of (R)‐OR‐S1 and (R)‐OR‐S2 against 253 kinases  Click here for additional data file

Paper: PMC5623739
